Source: Rummagene, which extracts columns of genes from supplementary tables. Genes are given as human symbols even where the study used another organism, and not in the table's order.

Genes (1427): AADAT, AARS2, AASS, ABAT, ABCA9, ABCB10, ABCB6, ABCB7, ABCB8, ABCC12, ABCD1, ABCD2, ABCD3, ABCE1, ABCF2, ABHD10, ABHD11, ABL1, ACAA1, ACAA2, ACACA, ACACB, ACAD10, ACAD11, ACAD8, ACAD9, ACADL, ACADM, ACADS, ACADSB, ACADVL, ACAT1, ACAT2, ACBD3, ACLY, ACO1, ACO2, ACOT13, ACOT2, ACOT7, ACOT8, ACOT9, ACOX1, ACOX3, ACP6, ACSF2, ACSF3, ACSL1, ACSL3, ACSL4, ACSL5, ACSL6, ACSM1, ACSM2A, ACSM2B, ACSM3, ACSM4, ACSM5, ACSM6, ACSS1, ACSS3, ACTA2, ACTB, ACTC1, ACTG1, ACTN2, ACTN4, ACYP2, ADCK1, ADCK2, ADCK5, ADHFE1, ADO, ADSL, AFG1L, AFG2A, AFG3L2, AGK, AGMAT, AGPAT5, AGPS, AGR2, AGTPBP1, AGXT, AGXT2, AIFM1, AIFM2, AIFM3, AK1, AK2, AK3, AK4, AK8, AKAP1, AKAP10, AKR1A1, AKR1B1, AKR1B15, AKR7A2, ALAS1, ALAS2, ALB, ALDH18A1, ALDH1A2, ALDH1B1, ALDH1L1, ALDH1L2, ALDH2, ALDH3A2, ALDH4A1, ALDH5A1, ALDH6A1, ALDH7A1, ALDH9A1, ALDOA, ALDOC, ALKBH1, ALKBH7, AMACR, AMT, AMY1A, ANKRD16, ANKRD26, ANXA1, ANXA2, ANXA5, ANXA6, AP2B1, AP2M1, APBB1, APEX2, APOH, APOO, APOOL, ARAF, ARG2, ARHGDIB, ARL2, ARL2BP, ARMC1, ARMC10, AS3MT, ASAH2, ASPNAT, ASS1, ATAD1, ATAD3A, ATAD3B, ATG5, ATIC, ATP10D, ATP1A1, ATP1A2, ATP2A2, ATP5F1A, ATP5F1B, ATP5F1C, ATP5F1D, ATP5F1E, ATP5IF1, ATP5MC1, ATP5MC2, ATP5MC3, ATP5ME, ATP5MF, ATP5MG, ATP5MGL, ATP5MJ, ATP5MK, ATP5PB, ATP5PD, ATP5PF, ATP5PO, ATP6V1A, ATP7B, ATPAF1, ATPAF2, AUH, AURKAIP1, BAD, BAK1, BAX, BBC3, BBOX1, BCAT2, BCKDHA, BCKDHB, BCKDK, BCL2, BCL2L1, BCL2L11, BCL2L13, BCL2L2, BCLAF3, BCS1L, BDH1, BDH2, BID, BLOC1S1, BLTP3A, BLVRB, BNIP1, BNIP3, BNIP3L, BOLA1, BPHL, BRCA1, BRI3BP, BSG, C19orf12, C1QBP, C6orf136, C8orf82, CA2, CA5A, CA5B, CABS1, CACYBP, CALR, CALU, CANX, CARS2, CASP8, CASQ1, CASQ2, CAT, CAVIN1, CBR4, CCDC136, CCDC51, CCDC90B, CCNH, CCS, CCT2, CCT4, CCT7, CD36, CDK1, CDS2, CERK, CFAP45, CFL1, CHCHD1, CHCHD10, CHCHD2, CHCHD3, CHCHD4, CHCHD6, CHCHD7, CHDH, CISD1, CISD2, CISD3, CKAP4, CKAP5, CKB, CKM, CKMT1A, CKMT2, CLIC1, CLIC4, CLN3, CLPB, CLPP, CLPX, CLTC, CLU, CLYBL, CMPK2, CNPY2, COASY, COMT, COMTD1, COPA, COQ10A, COQ10B, COQ2, COQ3, COQ4, COQ5, COQ6, COQ7, COQ8A, COQ8B, COQ9, COX10, COX11, COX15, COX16, COX17, COX18, COX19, COX4I1, COX4I2, COX5A, COX5B, COX6A1, COX6A2, COX6B1, COX6B2, COX6C, COX7A1, COX7A2, COX7A2L, COX7B, COX7B2, COX7C, COX8A, COXFA4, COXFA4L2, COXFA4L3, CPOX, CPS1, CPT1A, CPT1B, CPT1C, CPT2, CRAT, CRLS1, CRY1, CRYAB, CRYZ, CS, CTPS2, CTSA, CTSB, CTSC, CTSD, CTU1, CYB5A, CYB5B, CYB5R1, CYB5R2, CYB5R3, CYBA, CYBB, CYC1, CYCS, CYP11A1, CYP11B1, CYP11B2, CYP17A1, CYP24A1, CYP27A1, CYP27B1, D2HGDH, DACT2, DAP3, DARS2, DBI, DBT, DCAF5, DCAKD, DCXR, DDX28, DDX5, DECR1, DEGS1, DELE1, DEPP1, DES, DGLUCY, DGUOK, DHFR2, DHODH, DHRS1, DHRS4, DHTKD1, DHX29, DHX30, DHX32, DIABLO, DLAT, DLD, DLST, DMAC2, DMAC2L, DMGDH, DMPK, DNAJA1, DNAJA3, DNAJB11, DNAJC11, DNAJC15, DNAJC19, DNAJC27, DNAJC30, DNM1L, DRG2, DSTN, DUS2, DUSP21, DUSP26, DUT, DYNLL1, EARS2, ECH1, ECHDC2, ECHDC3, ECHS1, ECI1, ECI2, ECSIT, EEF1A1, EEF1A2, EEF1B2, EEF1G, EEF2, EEFSEC, EHD2, EHD4, EHHADH, EIF5A, ELAC2, ELN, ENDOG, ENO1, ENOSF1, ERAL1, ERBB4, ERO1A, ERP29, ESR1, ESR2, ESYT1, ETFA, ETFB, ETFDH, ETFRF1, ETHE1, ETNPPL, EXOG, EZR, FABP3, FABP4, FADS2, FAHD1, FAHD2A, FAHD2B, FAM162A, FAM180B, FARS2, FASN, FASTK, FASTKD2, FASTKD4, FDPS, FDX1, FDX2, FDXR, FECH, FEN1, FGR, FH, FHL1, FIBP, FIS1, FITM2, FKBP8, FLNA, FLNC, FOXRED1, FPGS, FTH1, FTMT, FUNDC2, FXN, GADD45GIP1, GALC, GANAB, GAPDH, GATB, GATC, GATD3, GATM, GCAT, GCDH, GCK, GCSH, GDI2, GFER, GFM1, GFM2, GHITM, GIMAP5, GIMAP8, GK, GK2, GLDC, GLG1, GLOD4, GLRX, GLRX2, GLRX5, GLS, GLS2, GLUD1, GLUD2, GLUL, GLYAT, GLYATL1, GLYATL2, GLYCTK, GMPPB, GNA12, GNAI2, GNB1, GNG5, GOLPH3, GOT1, GOT2, GPAM, GPAT2, GPD1, GPD1L, GPD2, GPI, GPT, GPT2, GPX1, GPX4, GRAMD4, GRHPR, GRN, GRPEL1, GRPEL2, GRSF1, GSN, GSR, GSTA3, GSTA4, GSTK1, GSTP1, GSTZ1, GTPBP3, GUCY2C, GUF1, H2AZ1, HADH, HADHA, HADHB, HAGH, HAO2, HARS2, HAX1, HBA1, HBB, HCCS, HCLS1, HDDC2, HDHD3, HDHD5, HEBP2, HIBADH, HIBCH, HIGD1A, HIGD2A, HINT2, HK1, HK2, HK3, HLCS, HMGCL, HMGCLL1, HMGCS2, HMOX2, HOGA1, HP, HPR, HSCB, HSD17B10, HSD17B12, HSD17B14, HSD17B4, HSD17B8, HSD3B1, HSD3B2, HSDL1, HSDL2, HSP90AA1, HSP90AB1, HSP90B1, HSPA1A, HSPA5, HSPA8, HSPA9, HSPB1, HSPB7, HSPD1, HSPE1, HTRA2, HYOU1, IARS2, IBA57, IDE, IDH1, IDH2, IDH3A, IDH3B, IDH3G, IDI1, IFI27, IMMP1L, IMMP2L, IMMT, IMP3, INPP5B, IQCE, IQGAP1, ISCA1, ISCA2, ISCU, ISOC2, ITGB1, IVD, JTB, KARS1, KGD4, KIF1B, KIFBP, KLK6, KMO, KRT5, KTN1, KYAT3, L2HGDH, LACTB, LACTB2, LAMP1, LAP3, LARS2, LCP1, LDHA, LDHAL6B, LDHB, LDHD, LETM1, LETM2, LETMD1, LGMN, LGSN, LIAS, LIG1, LIG3, LIPT1, LIPT2, LMAN1, LMNA, LONP1, LONP2, LRPPRC, LRRC59, LRRK2, LYPLA1, LYPLAL1, LYRM1, LYRM2, LYRM4, LYRM7, MACROD1, MANF, MAOA, MAOB, MAP3K5, MAPK12, MAPK8IP1, MAPK9, MARCHF5, MARS2, MAT2B, MAVS, MB, MCAT, MCCC1, MCCC2, MCEE, MCL1, MCU, MDH1, MDH2, ME1, ME2, ME3, MECR, METTL17, MFF, MFN1, MFN2, MGST1, MGST3, MICOS10, MICOS13, MICU1, MIEF1, MIEF2, MIMS1, MIPEP, MIX23, MLXIP, MLYCD, MMAA, MMAB, MMACHC, MMADHC, MMUT, MOBP, MOCOS, MOGS, MPG, MPO, MPST, MPV17, MPV17L2, MRM1, MRM2, MRM3, MRPL1, MRPL10, MRPL11, MRPL12, MRPL13, MRPL14, MRPL15, MRPL16, MRPL17, MRPL18, MRPL19, MRPL2, MRPL20, MRPL21, MRPL22, MRPL23, MRPL24, MRPL27, MRPL28, MRPL3, MRPL30, MRPL32, MRPL33, MRPL34, MRPL35, MRPL36, MRPL37, MRPL38, MRPL39, MRPL4, MRPL40, MRPL41, MRPL42, MRPL43, MRPL44, MRPL45, MRPL46, MRPL47, MRPL48, MRPL49, MRPL50, MRPL51, MRPL52, MRPL53, MRPL54, MRPL55, MRPL57, MRPL58, MRPL9, MRPS10, MRPS11, MRPS12, MRPS14, MRPS15, MRPS16, MRPS17, MRPS18A, MRPS18B, MRPS18C, MRPS2, MRPS21, MRPS22, MRPS23, MRPS24, MRPS25, MRPS26, MRPS27, MRPS28, MRPS30, MRPS31, MRPS33, MRPS34, MRPS35, MRPS5, MRPS6, MRPS7, MRPS9, MRRF, MRS2, MSN, MSRA, MSRB2, MSRB3, MSTO1, MTARC1, MTARC2, MTCH1, MTCH2, MTCP1, MTERF1, MTERF2, MTERF3, MTFMT, MTFP1, MTFR1, MTG1, MTHFD1, MTHFD1L, MTHFD2, MTHFD2L, MTHFS, MTIF2, MTIF3, MTO1, MTOR, MTPAP, MTRES1, MTRF1, MTRF1L, MTRFR, MTRR, MTUS1, MTX1, MTX2, MTX3, MUL1, MUTYH, MYBPC3, MYCBP, MYH4, MYH6, MYH7, MYH9, MYL10, MYL2, MYL3, MYO19, MYOM2, NAGS, NARS1, NARS2, NDUFA1, NDUFA10, NDUFA11, NDUFA12, NDUFA13, NDUFA2, NDUFA3, NDUFA5, NDUFA6, NDUFA7, NDUFA8, NDUFA9, NDUFAB1, NDUFAF1, NDUFAF2, NDUFAF3, NDUFAF4, NDUFAF8, NDUFB1, NDUFB10, NDUFB11, NDUFB2, NDUFB3, NDUFB4, NDUFB5, NDUFB6, NDUFB7, NDUFB8, NDUFB9, NDUFC1, NDUFC2, NDUFS1, NDUFS2, NDUFS3, NDUFS4, NDUFS5, NDUFS6, NDUFS7, NDUFS8, NDUFV1, NDUFV2, NDUFV3, NEU4, NFKB1, NFS1, NFU1, NFXL1, NIPSNAP1, NIPSNAP2, NIPSNAP3A, NIPSNAP3B, NIT1, NIT2, NLN, NLRP5, NLRX1, NME1, NME2, NME3, NME4, NME6, NMNAT3, NNT, NOA1, NPL, NRDC, NRF1, NSDHL, NT5C, NTHL1, NUBPL, NUDT1, NUDT13, NUDT19, NUDT2, NUDT6, NUDT8, NUDT9, OAS1, OAS2, OAT, ODAD2, OGDH, OGDHL, OGG1, OGT, OLFM4, OMA1, OPA1, OPA3, OSBPL8, OSGEPL1, OTC, OXA1L, OXCT1, OXCT2, OXNAD1, OXR1, OXSM, P4HA1, P4HB, PACRG, PACS2, PAK5, PAM16, PANK2, PARK7, PARL, PARP1, PARS2, PC, PCBD2, PCCA, PCCB, PCK1, PCK2, PCYOX1, PDE12, PDF, PDHA1, PDHA2, PDHB, PDHX, PDIA3, PDIA6, PDK1, PDK2, PDK3, PDK4, PDP1, PDP2, PDPR, PDSS2, PDX1, PDZK1, PEBP1, PECR, PEMT, PEX11B, PFDN2, PFDN4, PFKM, PFN1, PGAM2, PGAM5, PGK1, PGM1, PGRMC1, PGS1, PHB1, PHB2, PHYH, PHYHIPL, PHYKPL, PI4KB, PISD, PITRM1, PKM, PLA2G15, PLA2G1B, PLA2G2A, PLD6, PLN, PLPBP, PM20D1, PMPCA, PMPCB, PNKD, PNPLA7, PNPT1, POLDIP2, POLG, POLG2, POLRMT, POR, PPA1, PPA2, PPIA, PPIB, PPIF, PPL, PPM1K, PPOX, PPP1CA, PPP1CC, PPTC7, PRDX1, PRDX2, PRDX3, PRDX4, PRDX5, PRDX6, PRELID2, PRELID3A, PRELID3B, PRICKLE4, PRKACA, PRKCA, PRKCD, PRKCSH, PRKN, PRODH, PRODH2, PRORP, PRPF6, PRSS35, PRXL2A, PSAP, PSMA6, PSTK, PTCD2, PTCD3, PTGES2, PTGR2, PTGR3, PTPMT1, PTRH1, PTRH2, PTS, PUS1, PXMP2, PYCR1, PYCR2, PYGB, PYGM, PYURF, QDPR, QRFPR, QRSL1, QTRT1, QTRT2, RAB10, RAB11A, RAB11B, RAB11FIP5, RAB14, RAB1B, RAB21, RAB24, RAB2A, RAB32, RAB35, RAB3D, RAB4B, RAB5A, RAB5IF, RAB7A, RAB8A, RAB8B, RAD51, RAD51C, RAF1, RALA, RARS1, RARS2, RBFA, RCC1L, RDH13, REEP1, REXO2, RFK, RHOA, RHOT1, RHOT2, RIDA, RILP, RIPK3, RIPOR2, RIPOR3, RMDN1, RMDN3, RMND1, RNASEH1, RNASEL, RNF130, RNF144B, RNF185, RNF5, ROMO1, RPL10A, RPL11, RPL18, RPL23, RPL27A, RPL34, RPL35, RPL35A, RPL6, RPL7, RPL8, RPLP0, RPLP1, RPN1, RPN2, RPS14, RPS15A, RPS19, RPS2, RPS6KB1, RPUSD4, RSAD1, RTN4, RTN4IP1, SACM1L, SAMM50, SARDH, SARS2, SCCPDH, SCO1, SCO2, SCP2, SDHA, SDHAF1, SDHAF2, SDHAF3, SDHAF4, SDHB, SDHC, SDHD, SDR39U1, SDSL, SEC63, SECISBP2, SEPTIN4, SERHL2, SERPINA1, SFXN1, SFXN2, SFXN3, SFXN4, SFXN5, SGK1, SH2D1B, SH3BP5, SH3GLB1, SHC1, SHMT1, SHMT2, SLC16A1, SLC1A2, SLC1A3, SLC22A4, SLC25A1, SLC25A10, SLC25A11, SLC25A12, SLC25A13, SLC25A15, SLC25A16, SLC25A18, SLC25A19, SLC25A2, SLC25A20, SLC25A21, SLC25A22, SLC25A23, SLC25A24, SLC25A25, SLC25A26, SLC25A27, SLC25A28, SLC25A29, SLC25A3, SLC25A30, SLC25A31, SLC25A32, SLC25A33, SLC25A35, SLC25A36, SLC25A37, SLC25A4, SLC25A40, SLC25A42, SLC25A44, SLC25A46, SLC25A5, SLC25A6, SLC27A2, SLC27A3, SLC30A6, SLC44A1, SLC4A1, SLC9A6, SLC9B2, SLIRP, SLIT3, SLMAP, SMC2, SMCP, SND1, SNN, SNPH, SOAT1, SOD1, SOD2, SORD, SPATA18, SPATA19, SPEF2, SPG7, SPNS1, SPR, SPRYD4, SPTA1, SPTBN1, SPTLC2, SQOR, SRC, SSBP1, SSR4, STAP1, STAR, STARD13, STARD3, STARD7, STK11, STOML2, STXBP1, SUCLA2, SUCLG1, SUCLG2, SUOX, SUPV3L1, SURF1, SURF4, SYNE2, SYNJ2BP, TACO1, TAGLN2, TAMM41, TAP1, TARS1, TARS2, TAT, TCHP, TCIRG1, TDRKH, TECR, TEFM, TF, TFAM, TFB1M, TFB2M, TFRC, TGM2, THEM4, THG1L, TIMCC, TIMM10, TIMM13, TIMM17A, TIMM17B, TIMM21, TIMM22, TIMM23, TIMM44, TIMM50, TIMM8A, TIMM8B, TIMM9, TIMMDC1, TK1, TK2, TM9SF2, TMED10, TMEM109, TMEM11, TMEM126A, TMEM143, TMEM14C, TMEM160, TMEM186, TMEM205, TMEM223, TMEM33, TMEM65, TMEM70, TMLHE, TMTC1, TNNI3, TNNT2, TOMM20, TOMM22, TOMM34, TOMM40, TOMM40L, TOMM5, TOMM6, TOMM7, TOMM70, TOP1MT, TOP3A, TP53, TPI1, TPO, TPP1, TPT1, TRAF3, TRAK1, TRAP1, TRIAP1, TRIM31, TRIM39, TRIT1, TRMT10C, TRMT2B, TRMT5, TRMU, TRNT1, TSFM, TSHZ3, TSPO, TSPOAP1, TST, TTC19, TUBA1A, TUBA1C, TUBB, TUBB1, TUBB4B, TUFM, TWNK, TXN, TXN2, TXNDC12, TXNRD1, TXNRD2, TYMP, TYMS, TYSND1, UBA1, UBA52, UBIAD1, UBR5, UCP1, UCP2, UCP3, UGGT1, UNG, UQCR10, UQCR11, UQCRB, UQCRC1, UQCRC2, UQCRFS1, UQCRH, UQCRQ, URI1, UROS, USP30, UXS1, VAMP1, VAMP8, VAPA, VARS1, VARS2, VCP, VDAC1, VDAC2, VDAC3, VIM, VRK2, WARS2, WASF1, WFS1, WWOX, XAF1, XPNPEP3, XRCC3, YARS2, YBEY, YBX1, YKT6, YME1L1, YRDC, YWHAE, YWHAZ, ZBED5, ZDHHC8, ZMPSTE24
Column: pr500813f_si_002.xlsx-Matrix-Unnamed_1
Caption: pr500813f_si_002.xlsx

Paper: PMC4286170
